Paper: PMC11836086
Source: Rummagene, which extracts columns of genes from supplementary tables. Genes are given as human symbols even where the study used another organism, and not in the table's order.

Column: 11010_2024_4992_MOESM1_ESM.docx-0-HLA-B
Genes (15): PPIL1, CRTC3, SERTAD2, PDXP, GAPDH, GANAB, BEX1, PTMA, ABHD2, AP5B1, CAPG, CSK, IGLL1, BTBD6, FYB1

Column: 11010_2024_4992_MOESM2_ESM.csv--ensembl_gene_id
Genes (590): CR1, HDGF, SPOCK1, INO80B, AKT1S1, TSR2, SMCO4, IFT54, CFDP1, SDF2L1, PKN3, CCDC40, B9D1, POLR3GL, HNRNPA1, RPL23A, CRADD, FAM3C, UBL5, PABPN1, CHPT1, MRPL48, SNRPD2, S100P, DNAJB5, SPATA24, PPM1N, RFX5, NME2, AHRR, USP9X, MNAT1, SERTAD2, TBL1X, RPL12, FOXN3, NRXN3, TPSAB1, FYB1, OXLD1, ACAT1, PIH1D1, PIN1, RPL36, UXT, CRELD2, UQCC2, BARX1, TARS2, APBA2, KIAA1191, DNPH1, MRAS, CTDNEP1, DPM3, ZNF692, TMA7, HSD17B14, RRBP1, GBGT1, ACYP1, NDUFA8, RBIS, RPL41, CCS, LAMTOR4, SLC9A3, FDPS, MICOS13, ARL6IP4, MYL5, RPLP2, HAUS7, NINL, UQCC5, SERF2, CALR, ARHGAP18, CHTF18, FOXN4, MRFAP1, STMN3, NTMT1, TTC9C, F2RL3, RAD54L, C19orf53, SIMC1, B9D2, COL6A1, CD70, FCER2, AP5B1, RNASEH2A, STC1, PFDN2, ATP2B2, RPL23, SH3BP5, RPS27, MOGS, ERP29, GTF2H5, SYCE2, CSTA, TZMP1, MIEN1, OBSCN, TRIR, ATP5F1E, MELTF, FAM174A, DNAJC17, PPIL1, NTRK3, FUOM, SEM1, CHRNB1, UQCR11, RABAC1, MRPS33, SLC25A6, PCED1A, STRIP2, ACSBG1, UBXN1, HIGD2A, NUDC, RPL10, GLI4, MMP9, EGFL7, MARCO, SF3B2, NOXA1, INAFM1, GADD45GIP1, CTSB, SEC61G, AZU1, GBA1, ACSS2, HSPA6, PYCR2, MAGOH, VPS25, BCL2L1, MRPL54, PTRH1, RPL27A, SLIRP, NDUFB8, CCDC61, PLRG1, RPL37A, AIFM3, RPS21, MRPL27, ADAMTS7, FBXO36, CDK9, MIX23, SLC27A5, RPS15, CD52, H1-0, FKBP3, HEMK1, RPL35A, TECPR1, PSCA, MATCAP1, CPQ, CCDC13, IGSF8, ELFN2, ERICH1, ZNF618, BOLA3, TNIP1, MRPS28, PDE3A, KIFC3, COPE, MRPL33, NDUFA1, ATP8B4, COX7A2, MRPL24, SMIM24, HMGB2, PCYOX1L, MRPL58, POLR2I, C2orf72, SIL1, RPL21, SLC22A31, COX5B, RPL35, MRPL52, SNRPG, NUCB1, MRPL23, CUEDC2, METAP1D, RPS16, ARL4D, BEX1, PSMB5, COX4I1, ASIC3, DDRGK1, PIGL, TCOF1, BIK, RBMX2, TRIB3, COX8A, TMEM256, UVSSA, CCDC159, ISCA2, CYTL1, PHYKPL, COL9A2, SELENOS, SULT1A4, GATD1, CRIP1, SMIM20, CNOT12, HDGFL2, MACROD1, NDUFB1, COX7B, SERPINB2, DOHH, DBI, ERLIN1, IER3IP1, CNTD1, MCM7, HYOU1, ISOC2, IL17RA, CCDC9, ZMAT5, RPL24, PROB1, C19orf81, LRRC23, HIP1, SDHB, RPL8, TBCA, TSPAN32, SCART1, IL1B, TXNDC17, NDUFC1, CIRBP, PARVG, FABP5, EDF1, NPM3, MND1, TIMM8B, S100A6, PDAP1, LAMTOR2, NUDT18, PLA2G6, IL23A, IGFBP4, TMEM141, DPCD, ACTL8, RPL13, DRAM1, RPL36A, HSP90B1, MZT2B, POMGNT1, POLR2F, MAP7D1, TFAP4, APOBR, MMAB, SLC24A1, NR1H3, PODXL2, SART1, TADA2A, STK32C, TMSB10, RAB13, ASS1, BTN3A1, ZSWIM9, CNPY4, CLIP2, EIF5A, U2AF2, NME4, CYTH2, COQ7, MRC2, HDDC3, RPL30, ABHD11, GJB2, BST2, MYDGF, NACC1, PPP2R5D, UQCRB, NCBP2AS2, PTS, ABCB8, CEACAM4, RABL2B, THBS4, ISG15, BOLA2B, PGGHG, RPL11, RNASE6, CD82, SRPK3, CDK18, HSPA5, NHP2, CLEC2A, NDUFAF2, DDTL, CHMP7, ATP5IF1, LDLRAD3, ENSA, GPR153, COA4, MT1F, FBL, GLYR1, DUSP23, TAF12, UBXN11, MYL6, SAXO4, NECTIN1, SNRNP35, AAMDC, PPIA, GTF2F2, HNRNPA3, COL15A1, HTATIP2, RXRB, FGF11, ROBO3, ASMTL, SULT1A1, ERLIN2, SLIT1, BACC1, C12orf43, ABHD2, PMVK, THTPA, RPL37, ZNF428, RPS29, SELENOH, C16orf86, NDUFB7, C8G, EPAS1, SUCNR1, AK1, MYO15B, USP34, ATF6B, PATL2, COX20, DRAP1, BASP1, HSPE1, MFGE8, RPL31, LSM7, MRPL41, UQCRH, NOG, CCDC124, DDIT3, KIRREL2, TIMM10, RPL39, MANF, LRRC18, ACADVL, CHCHD6, EME1, RPL38, ATG16L2, HDAC1, LAT2, PDCD5, RILPL2, RNASEK, SH2B1, NUDT8, COL27A1, C12orf75, HYPK, VEGFA, FKBP2, SNRPF, TBXAS1, MED19, P3H3, ANAPC15, SRSF9, RPS26, RPS24, PSMD7, EHD2, LUC7L, IRX3, FADS2, PET100, FMC1, LSS, UPB1, FAM180B, SORCS2, LOC102724560, COX7C, PITPNM3, ACVRL1, TNNT1, GANAB, PTMA, SCNN1D, SEPTIN5, RNF181, PET117, ARL2, ST6GALNAC6, CDH3, SDHAF4, RPS23, PTRHD1, IFT27, NOP53, JSRP1, NME1, TPM2, MRM1, XAGE1B, DEFB1, ERH, GOLGA2, OST4, CNPY2, NUDT16, CPNE7, ATP5ME, DNAH1, PPIB, RBM3, ZGPAT, RPS8, PDIA4, NDUFS6, BIRC5, UQCRQ, CELF5, UTP3, STK16, GPATCH4, XAGE1A, PNMA6A, PRDX5, MRPS21, FCN1, HSPG2, BORCS8, RPL13A, RPL36AL, CDK14, RPL14, SLC7A6OS, ADAMTS14, CBS, LYSMD4, NRBP2, PRKRIP1, BIN3, HMGN5, DHODH, RABL2A, ZCWPW1, NDUFB3, ZDHHC18, ZNF664, POGLUT3, CZIB, RBMS2, CIRSR, ROMO1, MLF2, NFE2L1, CCDC167, SNRPC, PSAT1, KCNG1, MAN2C1, EAPP, ASPHD1, CD163L1, S100A4, SPNS2, PIERCE1, CENPM, RPL26, HIRIP3, COMMD4, GAR1, ATP5MF, RPS13, MT1X, NDUFS2, CFAP119, COX17, GPRC5C, RPS11, SNRPE, HAAO, CHMP4A, PSENEN, NOP16, FAU, NEDD8, CD79A, NAA38, LOC122539214, ANXA1, SCRN2, IGLL1, HLA-A, CTSG, MVD, FBF1, EGR1, BOLA2, BAX, GOLGA7B, PDYN, RABL6, SYP, CAPG, SLC39A7, ID2, MEX3A, RPS25, TOMM7, TRMT112, TOMM22, CES2, PIR, RPS19, BLVRB, COX11, RANBP1, PSME1, KAZALD1, CDC37, ZNF76, ACTR3B, PIN4, CCDC136, CSK, ATP5MK, BLOC1S1, SLC1A7, LHPP, MXRA8, RGS3

Column: 11010_2024_4992_MOESM2_ESM.csv--external_gene_name
Genes (630): NUDT18, S100A4, NOP16, TSR2, SDHAF4, EGFL7, SNRPC, TFPT, SMIM20, PKN3, NACC1, RPL11, TFAP4, SPNS2, ASIC3, GPANK1, ZNF428, CSNK2B, EDF1, RNASEH2A, GBGT1, HLA-E, LSM7, NDUFB7, TARS2, POLR3GL, COX4I1, BOLA3, BORCS8, PIR, MRPL54, NTRK3, NEDD8, DPM3, ARL2, CBS, TRIR, CYTH2, LUC7L, NME1, HSD17B14, HSP90B1, SELENOS, CCDC13, UQCRB, RNASE6, RPS9, NDUFA1, CAPG, GOLGA2, ZGPAT, GTF2F2, NRBP2, CLIP2, ERLIN1, HIGD2A, OST4, GTF2H4, CTSB, HSPE1, SPOCK1, PSAT1, MRM1, RPS19, NUDC, COA4, RPL36, CCDC136, C12orf75, RPL12, CHCHD6, MYDGF, MRPL52, COX8A, C6orf136, RPL37, TRIB3, TNNT1, CSK, NME4, HMGB2, RPL23A, CHPT1, ATP5MF, ATG16L2, SAXO4, MELTF, ACTL8, CFDP1, SELENOH, CD79A, UTP3, PSENEN, HMGN5, RPS29, ISOC2, RBMX2, FCER2, MARCO, IL23A, CLEC2A, TPM2, SLC22A31, HNRNPA3, PSCA, P3H3, MT-CYB, TECPR1, CALR, GANAB, DRAM1, MYO15B, RPL41, BST2, CELF5, SMIM24, METAP1D, DEFB1, DHX16, ZNF76, CCL5, PDIA4, RPL37A, ACVRL1, RABL2B, DNAH1, FYB1, COX11, SYP, THBS4, STK16, RPL13A, COX7C, AIFM3, FMC1, ELFN2, ISG15, CCDC159, ACAT1, PIN1, RBIS, FCN1, RGS3, ACYP1, OBSCN, HAAO, ENSA, PCED1A, IGLL1, RPS18, SF3B2, RPS27, SERPINB2, SLIRP, NPM3, UQCRH, MRPL41, SNRPG, RAD54L, PPIB, OXLD1, RRBP1, NOP53, TOMM22, RILPL2, GBA1, PTRH1, PPP2R5D, CCS, C16orf86, PIH1D1, ABCB8, TIMM10, CCDC61, HDGFL2, HIP1, TMEM141, PLRG1, MMP9, FBF1, RPL13, C12orf43, SCRN2, EGR1, ABHD11, HLA-A, THTPA, RBMS2, CIRBP, MRPS21, RPS25, RABL6, CCDC40, CIRSR, SNRPD2, HYOU1, BLVRB, AP5B1, NUDT8, DRAP1, DBI, PROB1, GLYR1, CPQ, TMC6, FOXN4, COL9A2, HDDC3, ERLIN2, SCNN1D, PTS, GAR1, MRPL48, GPR153, COMMD4, B9D2, ASS1, SH2B1, ID2, ABCF1, CDH3, MRPS33, CDK14, TBXAS1, RPS8, RFX5, TNIP1, NDUFB8, GTF2H5, STC1, COX7B, PATL2, MIX23, MFGE8, MCM7, MRPL58, PIGL, HSPA6, UBXN11, DNAJC17, ABHD2, VARS2, MT1X, SEPTIN5, ANXA1, PSMB5, MOGS, CDK9, GJB2, RPL35, C8G, NDUFS6, NDUFS2, ROBO3, HLA-B, COL6A1, PRKRIP1, CLIC1, UBXN1, PTP4A3, SPATA24, SYCE2, ANAPC15, SLC27A5, SMCO4, MAP7D1, BOLA2, PSME1, EAPP, SNRPF, RPS16, RPL26, NDUFA3, IFI27L2, BAX, DNAJB5, IFT54, SNRNP35, RNF181, ZDHHC18, MEX3A, TMEM256, CUEDC2, C19orf81, PODXL2, RPL38, IER3IP1, MRPL23, KAZALD1, GLI4, PRDX5, FAM3C, RPS26, SLC9A3, NDUFC1, MATCAP1, COX5B, NDUFAF2, RAB13, ACSS2, CNOT12, BCL2L1, ERH, INO80B, PDAP1, MRC2, RPL35A, SLC7A6OS, RPL39, MACROD1, SLC1A7, FAM180B, MLF2, BARX1, SRPK3, EIF5A, RPL36AL, NDUFA8, ARL6IP4, DNPH1, UQCR11, POLR2F, FAU, NINL, AHRR, SNRPE, INAFM1, CD163L1, PDYN, ADAMTS14, RPL8, S100A6, PDE3A, SERTAD2, MXRA8, GADD45GIP1, ATP5IF1, HIRIP3, TRMT112, DAXX, CHTF18, NOXA1, CDC37, RPS21, ACTR3B, C2orf72, ASPHD1, CYTL1, COL15A1, IFT27, ZMAT5, DOHH, PTMA, GATD1, TBCA, BLOC1S1, NPEPL1, AKT1S1, PARVG, FAM174A, RPS24, RPS13, STMN3, TBL1X, FDPS, PCYOX1L, ASMTL, XAGE1B, DPCD, MYL5, MAN2C1, MRPL24, MVD, CHMP7, STK32C, DDRGK1, SMN2, UQCC2, MND1, HYPK, CCDC9, PBX2, SH3BP5, CNPY4, TAF15, TPSAB1, HEMK1, KIFC3, FBL, PMVK, NECTIN1, NELFE, CHRNB1, CNPY2, ERICH1, RPL31, PFDN2, PPIA, ADAMTS7, BIN3, UPB1, NRXN3, CPNE7, IL1B, ACSBG1, PET117, ACADVL, PGGHG, JSRP1, LYSMD4, ATP5ME, SLIT1, LSS, CD70, POGLUT3, RNASEK, UQCRQ, FKBP3, RPS17, TAF12, DDX39B, C19orf53, SEC61G, AK1, PLA2G6, S100P, SERF2, EPAS1, CTSG, IGFBP4, SIL1, TSPAN32, CES2, FLOT1, KIRREL2, GPRC5C, UBL5, LST1, HSPA5, HSPG2, EME1, NME2, RABL2A, SORCS2, PFDN6, USP9X, COX20, SULT1A4, MICOS13, EHD2, CR1, ATP8B4, UVSSA, NTMT1, XAGE1A, ZNF618, CNTD1, RPL14, MIEN1, LENG8, ARL4D, HTATIP2, PNMA6A, RABAC1, MRAS, RDH13, MSH5, BEX1, SDHB, LAMTOR2, PYCR2, NDUFB3, SRSF9, FBXO36, COL27A1, NFE2L1, FADS2, SEM1, STRIP2, POLR2I, SIMC1, MMAB, DDTL, RBM3, LAT2, LDLRAD3, CENPM, ERP29, PIERCE1, MRPS28, PPM1N, RPS23, LRRC23, ZNF664, CD52, PSMD7, RXRB, TADA2A, RPL30, AAMDC, CD82, ZNF692, ARHGAP18, ISCA2, MED19, TMSB10, AIF1, TZMP1, PSMB8, COQ7, ROMO1, NUDT16, MT1F, CRIP1, NOG, SART1, COX7A2, KIAA1191, IRX3, MYL6, FABP5, NHP2, AZU1, APOBR, CSTA, CRADD, HNRNPA1, U2AF2, PET100, RPL24, KCNG1, BIRC5, RPL23, B9D1, ZSWIM9, CZIB, FGF11, TIMM8B, ATP5MK, H1-0, MBOAT7, VEGFA, CTDNEP1, COPE, SDF2L1, FUOM, MRFAP1, RPS11, TTC9C, PITPNM3, PTRHD1, ATP2B2, HAUS7, ATF6B, DUSP23, CFAP119, CCDC167, RING1, RPL21, LRRC18, GABBR1, PIN4, SULT1A1, SCART1, CHMP4A, SLC25A6, MRPL33, BIK, CRELD2, BASP1, ST6GALNAC6, MNAT1, NUCB1, TCOF1, CEACAM4, UXT, HDGF, FKBP2, UQCC5, RPL27A, MAGOH, F2RL3, ATP5F1E, RPL10, MZT2B, PHYKPL, USP34, PDCD5, ZCWPW1, MANF, HLA-C, SLC39A7, DERL3, NAA38, RPS15, BTN3A1, BOLA2B, DDAH2, HDAC1, FOXN3, LHPP, LAMTOR4, APBA2, SLC24A1, RPL36A, PPIL1, RPLP2, IGSF8, IL17RA, VPS25, RANBP1, POMGNT1, DDIT3, TXNDC17, PABPN1, GOLGA7B, COX17, GPATCH4, MRPL27, TOMM7, BACC1, NR1H3, GNL1, TMA7, NDUFB1, NCBP2AS2, SUCNR1, DHODH, CDK18, CCDC124
